Source: Rummagene, which extracts columns of genes from supplementary tables. Genes are given as human symbols even where the study used another organism, and not in the table's order.

Genes (283): AARSD1, AASDHPPT, AATF, ABHD12, ABHD14A, ABHD14B, ABL1, ACBD6, ACSL6, ADAR, ADCY4, ADCY8, ADK, ADPGK, AKR1B1, AKT1, AKT2, ALDH1A2, ALDOB, ALDOC, AMPD1, APC, APLP2, ARF4, ARFGEF2, ARFIP1, ARHGEF12, ARHGEF5, ARHGEF9, ARSA, ARSK, ATF1, ATF3, ATF5, ATP5F1A, ATP5F1D, ATP5MC3, ATP5PD, ATP7B, BAD, BCL2L2, BLCAP, BRCA2, BRMS1, BUB3, CA14, CA5B, CBLN1, CBLN2, CBR3, CCT6A, CD302, CDC16, CDC20, CDC40, CDC42BPB, CDH2, CDH20, CDH8, CDKL1, CEBPE, CHP2, CHST10, CHST8, CIB2, CLDN19, CLIC4, CLK2, CNGA2, CNTN4, COPS5, COQ8A, COX15, COX17, CPNE8, CREM, CSK, CSNK1A1, CSTF2T, CYB5R1, DCC, DDIT3, DFFA, DNAJB11, DNAJB4, E2F4, E2F6, EEF1G, EFEMP1, EFNA1, EFNA3, EFNA5, EFNB3, ENAH, ENO2, EPN2, ERBB2, FER, FGF22, FGR, FKBPL, FRK, G3BP2, GAD1, GRB14, GRB2, GRK3, GRK5, GRK6, HDAC1, HDAC10, HDAC3, HDAC5, HIPK4, HMGB1, HMGB2, HSD17B10, HSF2, HSP90AA1, HSPA5, HSPA9, HSPB2, HSPD1, HSPE1, ILKAP, INPP5D, IP6K2, ITPKA, JAK1, KCNA1, KCNG3, KCNJ2, KCNJ9, KCNMB2, KCNT1, LAMA3, LAMB2, LIMK1, LIMK2, LRP10, LRP3, MADD, MAP2K4, MAP2K6, MAP3K1, MAP4K3, MAPK10, MAPK3, MAPK9, MARK1, MARK2, MARK3, MCL1, ME1, MGMT, MLH1, MMP10, MMP14, MMP16, MMP2, MMP23B, MMP3, MMP7, MMP8, MPRIP, MRC2, MSH2, MTA1, MUTYH, MYC, MYO1D, NCR3, NEDD8, NEGR1, NF1, NFYC, NLE1, NME1, NOX3, NPTN, NRBF2, NREP, NSG1, PARK7, PC, PCNA, PDGFB, PDK2, PDRG1, PIAS2, PIAS3, PLD4, PLK2, PLK3, PMP22, POLD3, POLR3H, PPP1R8, PRAF2, PRIM1, PRKAB1, PRKX, PRPF19, PTGR2, PTPN11, RAB11FIP3, RAB18, RAB29, RAB38, RAB3GAP2, RAB5C, RAB6A, RAB6C, RABEP1, RABEP2, RAD50, RAN, RASSF2, RASSF4, RGS1, RPS6KB1, S100A16, S100A3, SAR1B, SENP2, SENP8, SERPINB9, SESN1, SHC2, SHC3, SHPK, SIAH1, SIAH2, SLC24A4, SLC25A21, SLC28A2, SLC2A1, SLC30A4, SLC5A2, SLC5A3, SLC6A15, SLC6A6, SLK, SLU7, SNAP25, SRPK1, ST6GAL1, STAT3, STAT5A, STK24, STK39, SVOP, TAF1A, TBP, TFAP2A, TIMP1, TIMP2, TIMP3, TIMP4, TKFC, TLE4, TMPRSS11D, TNF, TNFSF13, TNNI3K, TP53INP2, TPD52L2, TTF2, TUFM, TUSC3, TXNRD2, UBA5, UBAC1, UBFD1, UBTD1, UCHL1, UNG, USF2, USP19, VEGFB, XRCC1, YAP1, ZP4
Column: 41467_2022_34293_MOESM4_ESM.xlsx-fig3e-Protein

Paper: PMC9649811
